Paper: PMC4482623 (part 13 of 41)
Source: Rummagene, which extracts columns of genes from supplementary tables. Genes are given as human symbols even where the study used another organism, and not in the table's order.

Column: pone.0130743.s008.xls-Top_20-Unnamed_15
Genes (1258): ABL1 ACAA2 ACTA1 ACTB ACTBL2 ACTG1 ACTL6A ACTL6B ACTR10 ACTR1A ACTR1B ACTR3 ACVR1 ADCY3 ADRM1 AEBP2 AGFG1 AGFG2 AGO2 AGRN AHI1 AICDA AKT1 AKT2 AKT3 ALX4 ALYREF AMOT ANAPC1 ANAPC10 ANAPC13 ANAPC16 ANAPC2 ANAPC4 ANAPC5 ANAPC7 ANKRD1 AP2B1 APBA1 APC APEX1 APOA1 APOE APP APRT AQR ARAP1 ARC ARHGAP32 ARHGEF15 ARHGEF7 ARID1A ARID1B ARID2 ARID3B ARPC5L ASAP1 ASCL1 ASCL3 ASF1A ASH2L ASXL1 ATF4 ATG12 ATG16L1 ATG5 ATM ATP2B2 ATP6V1A ATRX AURKB AXIN1 AXIN2 BACH1 BAD BAG2 BAX BAZ1A BAZ1B BBS4 BCAS1 BCL10 BCL2 BCL7A BCL7B BCLAF1 BEX3 BICRA BIRC2 BIRC3 BLM BLOC1S3 BLOC1S4 BLOC1S5 BLOC1S6 BMAL1 BMI1 BMPR1B BRAP BRCA1 BRD7 BRD8 BRD9 BRMS1 BRSK1 BTBD10 BTRC BUB1 BUB1B CABIN1 CACNG2 CALM1 CALM2 CAMK2A CAMK2B CAMK2D CAMKV CAND1 CAPN2 CAPN3 CAPZA1 CAPZA2 CAPZB CARD10 CASP8 CAV1 CBFB CBL CBLB CBX2 CBX3 CBX4 CBX5 CBX7 CBX8 CBY1 CC2D2A CCDC12 CCDC22 CCDC88A CCNA2 CCNB1 CCNC CCND1 CCND2 CCNE1 CCNG1 CCNT1 CCT2 CCT3 CCT4 CCT5 CCT6A CCT7 CD2AP CD3E CD40 CDC16 CDC20 CDC23 CDC26 CDC27 CDC5L CDC73 CDCA5 CDH1 CDH17 CDH2 CDK1 CDK2 CDK4 CDK5 CDK5R1 CDK6 CDK9 CDKN1A CDKN1B CDKN2A CEBPB CEP152 CEP290 CEP76 CERS2 CFAP97 CGN CHD1 CHD4 CHORDC1 CHUK CISH CIT CLOCK CLTC CNOT1 CNP COL3A1 COL5A1 COLGALT1 COPA COPG1 COPS2 COPS3 COPS4 COPS5 COPS6 COPS7A COPS7B COPS8 COPZ1 CPAP CPEB3 CPNE1 CPNE4 CPSF6 CREB3L4 CREBBP CREM CRK CRKL CRNKL1 CRY1 CRY2 CSF1R CSNK1E CSNK2A1 CTBP1 CTBP2 CTCF CTNNA1 CTNNB1 CTNNBIP1 CTNND1 CTR9 CTTN CUL1 CUL2 CUL3 CUL4A CUL4B CUL5 CUL7 CWC15 CXXC5 CYLD DAB2 DAG1 DAXX DCAF6 DCAF8 DCD DCTN1 DCTN2 DCTN3 DCTN4 DCTN5 DCTN6 DDA1 DDB1 DDX18 DDX21 DDX27 DDX42 DDX5 DERL1 DHX15 DHX9 DIABLO DICER1 DKC1 DKK1 DLG1 DLG2 DLG3 DLG4 DLGAP1 DLL1 DLX1 DMAP1 DMD DNAAF4 DNAJA2 DNAJB11 DNAJC10 DNAJC5 DNMT1 DNMT3A DNMT3B DNMT3L DOCK7 DOK1 DOK2 DOK3 DPF2 DSN1 DTL DUSP1 DUSP3 DVL1 DVL2 DVL3 DYNC1H1 DYNC1I1 DYNC1I2 DYNC1LI1 DYNC1LI2 DYNLL1 DYNLL2 DYNLRB1 DYNLT3 E2F1 E2F6 EDNRA EED EEF1A2 EEF1B2 EFNA1 EFR3B EFTUD2 EGFR EGR1 EHMT1 EHMT2 EID1 EID3 EIF3A EIF3B EIF3C EIF3D EIF3E EIF3G EIF3H EIF3I EIF4ENIF1 EIF6 ELOB ELOC EME1 EP300 EP400 EPC1 EPHB2 EPN2 EPS15 EPS15L1 EPS8 ERBB2 ERC1 ERCC6L ERH ERLIN2 ESR1 ESRRB ETS2 EWSR1 EYA1 EZH1 EZH2 FABP3 FANCI FBL FBXO15 FBXO3 FBXO32 FBXO34 FBXO5 FBXW2 FBXW4 FBXW5 FBXW8 FCHO2 FEZ1 FLNC FLT1 FOS FOSB FOXA1 FOXO3 FOXP3 FUS FZD1 FZD10 FZD8 FZR1 GAB2 GABBR1 GABRA1 GABRB2 GADD45A GATA1 GATA4 GATAD2A GATAD2B GBP2 GCK GHR GIPC1 GJB6 GLI3 GMNN GNB1 GNG2 GON4L GPS1 GRAP2 GRB2 GRHL2 GRIA1 GRIA2 GRIA3 GRIK2 GRIK3 GRIK4 GRIN1 GRIN2A GRIN2B GRIN2C GRK2 GRM1 GRM5 GSC GSK3B GTF2B GTF2E1 H1-1 H1-2 H2AC20 H3-4 HAND2 HAUS1 HAUS2 HAUS3 HAUS4 HAUS6 HAUS7 HAUS8 HCFC1 HCST HDAC1 HDAC2 HDAC3 HDAC6 HDGFL3 HELLS HERPUD1 HGS HNF1A HNRNPA0 HNRNPF HNRNPH2 HNRNPU HOMER1 HOPX HOXA9 HOXB13 HSP90AA1 HSP90AB1 HSP90B1 HSPA1B HSPA2 HSPA5 HSPA8 HSPA9 HSPD1 HTT HYOU1 IFNGR1 IFT20 IFT25 IFT27 IFT46 IFT81 IFT88 IGF2BP1 IKBKB IKBKG IKZF1 IKZF3 IL17RA IL17RC IL1R1 IL1RAP IL6ST ILF2 ILF3 ILK INA ING3 INPP5D INPP5E INTS1 INVS IPO9 IQCB1 IQGAP1 IRAK1 IRAK4 IRF5 IRF7 IRS2 ISL1 ISL2 ITCH ITGA6 ITGB1 ITGB1BP2 ITPR1 ITSN1 ITSN2 JAK2 JAKMIP1 JARID2 JMJD1C JUN JUP KAT2A KAT2B KAT7 KATNA1 KATNB1 KCNC1 KDM1A KDM2B KDM5B KDM6B KEAP1 KIF1B KIF20A KIF23 KIF3B KIF5A KIF5B KIFAP3 KIT KLF13 KLF5 KLHL17 KMT2A KNL1 KPNA1 KPNA2 KPNA6 KPNB1 KRT1 KRT10 KRT13 KRT14 KRT15 KRT16 KRT17 KRT2 KRT33B KRT5 KRT6A KRT73 KRT76 KRT8 KRT9 KSR1 L1TD1 L3MBTL2 LAMA1 LAMC1 LATS1 LBR LCK LDB1 LDB2 LEF1 LEO1 LHB LHX2 LHX4 LHX9 LIFR LIMK2 LIMS1 LIN7C LMNA LMO3 LMO4 LMX1B LRP1 LRP5 LRRK1 LRRK2 LTBR LYN MAD1L1 MAD2L1 MALT1 MAP1LC3A MAP2K1 MAP2K3 MAP3K1 MAP3K2 MAP3K7 MAP6 MAPK1 MAPK13 MAPK8 MAPK8IP2 MAPT MARK1 MARK2 MARK3 MATR3 MBD2 MBD3 MBIP MBP MBTD1 MDC1 MDM2 MDM4 MECR MED23 MEIS1 MEIS3 MFN1 MFN2 MGA MIB2 MIS12 MIXL1 MKNK2 MKS1 MLST8 MNT MOG MORC3 MORF4L1 MOV10 MPDZ MPP7 MPRIP MRFAP1 MRPL12 MRPL43 MRPL47 MRPS22 MRPS26 MRPS7 MS4A2 MSH2 MSH6 MTA1 MTA2 MTA3 MTCL2 MTF2 MTHFD1L MTMR1 MTOR MUC1 MUS81 MYBBP1A MYD88 MYH10 MYH3 MYH9 MYL12A MYO15A MYO5A MYO6 MYOD1 MYSM1 MZF1 MZT1 MZT2A MZT2B N4BP3 NAA50 NACC1 NAGLU NANOG NBN NBR1 NCOA3 NCOR1 NCSTN NDC80 NDEL1 NDFIP1 NDN NDUFB6 NEDD4 NEFL NEK10 NEK9 NEURL2 NF1 NFATC1 NFE2 NFE2L2 NFKB2 NFKBIB NGFR NHP2 NID1 NIP7 NKX3-2 NLRX1 NOD1 NOL6 NONO NOP10 NOP56 NOP58 NOS1 NPHP1 NPHP3 NPHP4 NPLOC4 NPM1 NR0B1 NR3C2 NRG1 NSD2 NSF NSL1 NSMCE2 NSUN2 NTRK1 NTRK2 NUB1 NUCLEOLIN NUDC NUDT5 NUF2 NUMA1 NUMB NUP107 NUP133 NUP155 NUP160 NUP188 NUP214 NUP43 NUP62 NUP85 NUP88 NUP93 NUP98 NUSAP1 NVL OGT ORC1 ORC3 ORC5 PABPC1 PABPC4 PACS1 PAF1 PAFAH1B1 PALS1 PARD3 PARD6A PARP1 PARP2 PARVA PATJ PAX3 PAXBP1 PBRM1 PBX1 PBX4 PCBD1 PCBD2 PCGF1 PCGF2 PCGF5 PCGF6 PCLO PCNA PDE1A PDE1B PDIA2 PDS5A PDS5B PELI2 PER1 PER2 PER3 PEX6 PFN1 PHB2 PHC1 PHC2 PHC3 PHF12 PHF20 PHF5A PHGDH PI4KA PIAS1 PIGR PIK3AP1 PIK3R1 PIN1 PITPNM2 PITX1 PKLR PKNOX1 PKNOX2 PLCB1 PLCB4 PLCG1 PLEC PLEK PLEKHG5 PLK1 PLRG1 PML PNO1 POLK POLR1B POLR1E POLR2A POU2F1 POU5F1 PPARA PPARG PPARGC1A PPFIA2 PPIE PPIG PPP1CC PPP1R10 PPP2CA PPP2CB PPP2R1A PPP2R2A PPP2R3A PPP2R3C PPP2R5A PPP2R5C PPP2R5E PPP3CA PPP3CB PRDX5 PRICKLE3 PRKAA1 PRKACB PRKAG1 PRKAR2B PRKCSH PRKDC PRKN PRLR PRNP PROP1 PRPF19 PRPF8 PSEN1 PSEN2 PSENEN PSMA2 PSMB4 PSMD10 PSMD12 PSMD2 PSMD4 PTCD3 PTEN PTGES3 PTMA PTPN11 PTPN6 PTPRC PTPRQ PURA PXN PYGM PYGO1 PZP RAB33B RAB38 RAB3A RAC1 RACGAP1 RAD21 RAD23B RAE1 RAF1 RAI14 RALY RAN RANBP2 RANGAP1 RAP2A RARA RASA1 RASD2 RASGRF1 RB1 RBBP4 RBBP5 RBBP7 RBCK1 RBM14 RBX1 RCN2 RELA RELB REST REV1 RFC4 RFC5 RHOA RHOD RHOJ RIF1 RIMS2 RIMS3 RING1 RIPK1 RIT1 RMDN3 RMI1 RMI2 RNF11 RNF168 RNF170 RNF19A RNF2 RNF31 RNF41 RNF7 RNH1 ROGDI RPGRIP1L RPH3A RPL13A RPL22 RPL23A RPL27 RPL28 RPL4 RPL5 RPL6 RPL7 RPS27A RPS3 RPS5 RPS6 RPS6KA3 RPTOR RRP12 RRP1B RSAD2 RTKN RTKN2 RUNX1 RUNX2 RUVBL1 RUVBL2 RXRA RYBP RYK S1PR1 SACK1D SALL1 SALL3 SALL4 SAP18 SART1 SBDS SBF1 SCAF11 SCMH1 SCNN1B SEC22B SEH1L SENP2 SENP6 SERTAD2 SET SETDB1 SETX SF1 SF3A1 SF3B1 SFPQ SFRP1 SFRP2 SFRP5 SFTPC SGCA SGCB SGCD SGCG SGCZ SGO1 SGO2 SGTA SH3BP1 SH3KBP1 SHANK1 SHANK2 SHC1 SHC2 SHC3 SHH SIAH2 SIN3A SIN3B SIRT1 SIRT2 SIX1 SKP1 SLA2 SLC1A2 SMAD1 SMAD2 SMAD3 SMAD4 SMAD5 SMAD9 SMARCA2 SMARCA4 SMARCA5 SMARCB1 SMARCC1 SMARCC2 SMARCD1 SMARCD2 SMARCD3 SMARCE1 SMC1A SMC1B SMC3 SMC6 SMURF1 SMURF2 SNAI1 SNAP25 SNAPC5 SNCA SNRNP200 SNRNP40 SNRPD1 SNRPD3 SNRPE SNRPF SNRPG SNTA1 SNU13 SNW1 SOCS1 SOCS2 SOCS4 SOCS6 SOD1 SOS1 SOX10 SOX2 SP1 SP3 SPAG5 SPATA24 SPC24 SPC25 SPRY1 SPRY2 SPRY3 SPRY4 SQSTM1 SRC SRCIN1 SRSF10 SRSF3 SS18 SS18L1 SSB SSBP2 SSBP3 SSRP1 STAG1 STAG2 STAT1 STAT3 STAT5A STAT5B STK38 STOML3 STUB1 STX1A STX6 STX7 SUDS3 SUFU SUMO1 SUN2 SUPT16H SUPT5H SUPT6H SUZ12 SYF2 SYK SYN1 SYNCRIP SYNE2 SYNJ1 TAB2 TAF10 TAF1A TAF1B TAF1C TAF6 TAF9 TAL1 TANC2 TARDBP TAX1BP1 TBCD TBP TBX5 TCF12 TCF3 TCF4 TCP1 TCTN1 TDG TEAD2 TEAD3 TET1 TET2 TEX10 TFCP2 TFCP2L1 TFDP1 TFG TGFBR1 TGM1 TICAM1 TIMELESS TJP1 TLE1 TLE4 TLE5 TLR4 TNFAIP3 TNFRSF1A TNFRSF1B TOMM20 TOP3A TOX4 TP53 TPD52 TPD52L2 TRA2B TRAF2 TRAF3 TRAF3IP2 TRAF6 TRAPPC2 TRAPPC3 TRAPPC5 TRB TRIM24 TRIM26 TRIM28 TRIM35 TRIM55 TRIM67 TRIM71 TRRAP TTC7B TTK TTN TUBA1A TUBA1B TUBB TUBB4B TUBG1 TUBGCP2 TUBGCP3 TUBGCP4 TUBGCP5 TUBGCP6 TUFM TYROBP UBC UBE2I UBE2N UBE4B UBQLN1 UBTF UFD1 UHRF1 ULK1 URB1 USP16 USP2 USP48 USP8 USP9X UTRN VAMP2 VAMP8 VANGL1 VAT1 VAV1 VCP VDAC1 VHL VIM VPS16 VPS18 VPS26A VPS26B VPS29 VPS35 VPS39 VPS41 VRK3 WAPL WAS WDR1 WDR18 WDR37 WDR43 WDR5 WIZ WNT1 WNT3A WNT7B WSB1 WWP2 WWTR1 XAB2 XIAP XPC XPO1 XRN2 YAF2 YAP1 YBX1 YEATS4 YWHAB YWHAE YWHAG YWHAH YWHAZ YY1 ZAP70 ZBTB16 ZBTB2 ZBTB43 ZEB1 ZFP42 ZFPM1 ZFR ZMYM2 ZNF10 ZNF219 ZNF431 ZWINT

Column: pone.0130743.s008.xls-Top_20-Unnamed_16
Genes (1297): AARS1 AATF ABCE1 ABCF2 ABT1 ACAA2 ACACA ACLY ACOT13 ACP1 ACTB ACTG1 ACTL6B ACTN1 ACTN2 ACTN4 ACTR10 ACTR1A ACTR1B ACTR2 ACTR3 ADCY8 ADD1 ADRM1 ADSL AGFG1 AHCTF1 AHSA1 AIFM1 AIMP1 AKAP12 ALDH18A1 ALG2 AMFR ANAPC1 ANAPC10 ANAPC11 ANAPC13 ANAPC16 ANAPC2 ANAPC4 ANAPC5 ANAPC7 ANP32B ANP32E AP1B1 AP1G1 AP1M1 AP2A1 AP2A2 AP2M1 AP3B1 AP3D1 APEX1 APRT AQR ARCN1 ARFGAP1 ARHGAP1 ARHGDIA ARID2 ARIH1 ARL2 ARPC1A ARPC2 ARPC3 ARPC4 ARPC5L ASB2 ASCC3 ASF1A ASH2L ASNS ATAD3A ATF7IP ATG12 ATG3 ATG5 ATG7 ATIC ATM ATP5F1A ATP5F1B ATP5F1C ATP5F1D ATP5PO ATP6V0A1 ATP6V0C ATP6V0D1 ATP6V1A ATP6V1B2 ATP6V1C1 ATP6V1G1 ATP6V1H ATP7A ATR ATRX ATXN3 AXIN1 BAZ1A BAZ1B BBS4 BCAS2 BCL7A BECN1 BICDL1 BLM BLMH BOP1 BRAF BRAP BRD7 BRD8 BRIX1 BTBD10 BTRC BUB1 BUB1B BUB3 BYSL C1QBP CACYBP CAD CAND1 CAPZA1 CAPZA2 CAPZB CARM1 CBX1 CCDC12 CCDC22 CCNC CCNH CCT2 CCT3 CCT4 CCT5 CCT6A CCT7 CCT8 CD2BP2 CDC16 CDC20 CDC23 CDC26 CDC27 CDC37 CDC40 CDC42 CDC45 CDC5L CDC6 CDC73 CDCA5 CDIPT CDK7 CDK9 CEBPZ CEP76 CEP78 CETN2 CFAP97 CFL1 CFTR CHAF1B CHCHD3 CHD1 CHD7 CHMP4B CHMP5 CHORDC1 CKAP5 CLIP1 CLP1 CLPP CLPX CLTC CLYBL CNDP2 CNOT1 CNOT3 CNOT7 CNOT9 COP1 COPA COPB1 COPB2 COPE COPG1 COPG2 COPS2 COPS3 COPS4 COPS5 COPS6 COPS7A COPS7B COPS8 COPZ1 COQ4 COQ9 CORO1C COTL1 COX15 COX5A CPSF1 CPSF2 CPSF3 CPSF6 CRNKL1 CRY1 CRY2 CS CSDE1 CSE1L CSNK2A1 CSNK2B CSTF3 CTBP1 CTCF CTNNBL1 CTPS1 CTR9 CTU1 CUBN CUL1 CUL2 CUL3 CUL4A CUL4B CUL5 CWC15 CWC22 CYC1 DAP3 DARS1 DCAF1 DCAF13 DCAF6 DCAF7 DCAF8 DCAKD DCTN1 DCTN2 DCTN3 DCTN4 DCTN5 DCTN6 DDA1 DDB1 DDOST DDX1 DDX10 DDX17 DDX18 DDX21 DDX23 DDX27 DDX39B DDX41 DDX42 DDX46 DDX47 DDX5 DDX54 DDX56 DDX6 DERA DERL1 DGKZ DHODH DHX15 DHX16 DHX38 DHX9 DICER1 DIDO1 DIMT1 DKC1 DLD DLST DMAP1 DNAAF4 DNAJA2 DNAJA3 DNAJB11 DNAJC10 DNAJC2 DNAJC3 DNAJC5 DNAJC8 DNAJC9 DNMT1 DRG1 DRG2 DTL DTYMK DUSP1 DUT DYNC1H1 DYNC1I1 DYNC1I2 DYNC1LI1 DYNC1LI2 DYNLRB1 DYNLT3 EBNA1BP2 ECD EDC4 EED EEF1A1 EEF1B2 EEF1D EEF1G EEF2 EFNA1 EFR3B EFTUD2 EGR1 EID3 EIF2A EIF2AK4 EIF2B1 EIF2B5 EIF2S1 EIF2S2 EIF3A EIF3B EIF3C EIF3D EIF3E EIF3F EIF3G EIF3H EIF3I EIF3K EIF3L EIF3M EIF4A1 EIF4A2 EIF4E EIF4G1 EIF5A EIF5B EIF6 ELOA ELOB ELOC ELP1 ELP3 EME1 EMG1 EP300 EP400 EPC1 EPN1 EPN2 EPRS1 EPS15 EPS15L1 ERCC3 ERH ERLIN2 ESD ETF1 ETFB EXOC1 EXOC2 EXOC3 EXOC4 EXOC5 EXOC6B EXOSC1 EXOSC10 EXOSC4 EXOSC5 EZH2 FABP3 FANCD2 FANCI FARSA FARSB FASN FBL FBP1 FBXL2 FBXL20 FBXO15 FBXO2 FBXO32 FBXO5 FBXW2 FBXW4 FBXW7 FBXW8 FCF1 FCHO2 FDFT1 FECH FEN1 FIS1 FLOT1 FTSJ3 FXR1 FZR1 G3BP2 GANAB GAR1 GART GCDH GCH1 GCK GCLC GCN1 GDI2 GET3 GET4 GFM1 GINS1 GINS4 GIPC1 GLDC GLTP GLUD1 GLUL GMPS GNL2 GNL3 GOSR1 GOT2 GPBP1 GPHN GPS1 GRN GSK3B GTF2A1 GTF2B GTF2E1 GTF2E2 GTF2F2 GTF2H1 GTF2H2 GTF2H3 GTF3C1 GTF3C3 GTF3C5 GTPBP4 H1-0 HDAC4 HDAC6 HDLBP HEATR1 HERPUD1 HGD HGS HIRA HMBS HNRNPU HSD17B12 HSD17B4 HSP90AA1 HSP90AB1 HSP90B1 HSPA4 HSPA5 HSPA8 HSPA9 HSPD1 HTT HUWE1 HYOU1 IARS1 IDH2 IFRD1 IFT20 IFT46 IFT57 IFT81 IFT88 IGBP1 IGF2BP1 IGHMBP2 IK ILF2 ILK IMP3 IMP4 IMPACT IMPDH1 ING3 INO80 INPPL1 INTS1 INTS3 IPO4 IPO5 IPO7 IPO9 IQGAP1 ITGB1BP2 ITPR1 ITSN1 ITSN2 JARID2 KARS1 KAT5 KATNA1 KATNB1 KDM1A KDM4A KDM5B KIF20A KIF23 KIF3B KIF4A KIFAP3 KIN KNTC1 KPNA4 KPNA6 KPNB1 KRI1 KRR1 LAMB1 LAMC1 LARS1 LBR LENG8 LEO1 LIG1 LIN28A LIN54 LIPC LMNB1 LONP1 LSM2 LSM4 LSM5 LTN1 LTV1 LUC7L LUC7L2 LUC7L3 LZTS2 MAD1L1 MAD2L1 MAD2L1BP MAD2L2 MAGOH MAK16 MAPK7 MAPT MCL1 MCM2 MCM3 MCM4 MCM5 MCM6 MCM7 MDH2 MDN1 MECP2 MECR MED14 MED17 MED23 MED31 MED4 MED6 MED7 METAP2 METTL16 MFN2 MGLL MGST3 MIB1 MLST8 MMS19 MOGS MORF4L1 MOV10 MPHOSPH10 MRE11 MRPL11 MRPL12 MRPL15 MRPL2 MRPL22 MRPL23 MRPL28 MRPL3 MRPL38 MRPL41 MRPL43 MRPL47 MRPL49 MRPL58 MRPS21 MRPS22 MRPS26 MRPS27 MRPS7 MRPS9 MRRF MRTO4 MSH2 MSH3 MSH6 MTAP MTDH MTHFD1 MTOR MTREX MUS81 MYBBP1A MYH10 MYO18A MYO1E MYO5A MYO6 MYOG MZT1 NAA10 NAA15 NAA20 NAA25 NAA40 NAA50 NAGLU NAPA NARS1 NAT10 NBN NBR1 NCAPD2 NCAPG NCAPH NCBP1 NCKAP1 NCOA6 NCSTN NDC80 NDEL1 NDFIP1 NDUFA12 NDUFA2 NDUFA5 NDUFA6 NDUFA8 NDUFA9 NDUFS1 NDUFS2 NDUFS3 NDUFS4 NDUFS7 NDUFS8 NDUFV1 NDUFV2 NEDD1 NEK2 NEXN NF1 NGLY1 NHP2 NIF3L1 NIP7 NIPBL NMD3 NMT1 NOC2L NOC3L NOC4L NOD1 NOL10 NOL6 NOM1 NOP10 NOP14 NOP2 NOP53 NOP56 NOP58 NOSIP NPLOC4 NRBP1 NSA2 NSD2 NSF NSFL1C NSMCE1 NSMCE2 NSUN2 NUB1 NUCLEOLIN NUDC NUDT5 NUF2 NUP107 NUP133 NUP155 NUP160 NUP188 NUP205 NUP214 NUP37 NUP43 NUP62 NUP85 NUP88 NUP93 NUP98 NVL NXF1 NXT1 OGFOD1 OGG1 OGT OLA1 ORC1 ORC2 ORC3 ORC5 OTUB1 PA2G4 PABPC1 PAF1 PAFAH1B1 PAICS PAPSS2 PARK7 PARP1 PATL1 PAXBP1 PBRM1 PCBD1 PCBD2 PCID2 PCMT1 PCNA PDAP1 PDCD11 PDCD6IP PDCL3 PDHB PDIA2 PDS5B PELO PES1 PEX1 PEX13 PEX19 PEX6 PFDN1 PFDN2 PFDN5 PFDN6 PFKL PFKM PHB1 PHB2 PHF10 PHF12 PHF5A PHGDH PI4KA PIGG PIGO PIGQ PIK3C3 PIKFYVE PIN1 PITX1 PKD2 PLAA PLCB4 PLEKHG5 PLK1 PLRG1 PNKP PNO1 POLA1 POLD1 POLD2 POLE POLG POLH POLI POLK POLR1A POLR1B POLR1E POLR2A POLR2B POLR2C POLR2D POLR2E POLR2G POLR2H POLR2I POLR2J POLR3F POMP POP1 PPA1 PPAN PPID PPIE PPIG PPIL1 PPIL2 PPME1 PPP1CB PPP1R12A PPP1R2 PPP1R7 PPP2CA PPP2CB PPP2R1A PPP2R2A PPP2R2D PPP2R3A PPP2R3C PPP2R5C PPP2R5D PPP2R5E PPP3CA PPP4C PPP5C PPP6C PRC1 PRDX5 PRIM1 PRIM2 PRKAA1 PRKAG1 PRKCSH PRKDC PRMT5 PRP4K PRPF19 PRPF3 PRPF31 PRPF4 PRPF6 PRPF8 PRUNE1 PSAT1 PSEN1 PSEN2 PSENEN PSMA1 PSMA2 PSMA3 PSMA4 PSMA5 PSMA6 PSMA7 PSMB1 PSMB2 PSMB3 PSMB4 PSMB6 PSMB7 PSMC1 PSMC2 PSMC3 PSMC4 PSMC5 PSMC6 PSMD1 PSMD11 PSMD12 PSMD13 PSMD14 PSMD2 PSMD3 PSMD4 PSMD6 PSMD7 PSMD9 PSME4 PSPH PTCD3 PTEN PTGES3 PTPA PUS1 PWP1 PWP2 PYGM RAB33B RAB5C RABAC1 RACGAP1 RACK1 RAD21 RAD23B RAD50 RAD51 RAE1 RAN RANBP1 RANBP2 RANGAP1 RAPGEF1 RARS1 RBBP4 RBBP5 RBM19 RBM28 RBM39 RBMX2 RBX1 RCL1 RER1 REV1 RFC1 RFC2 RFC3 RFC4 RFC5 RHEB RICTOR RIMS1 RINT1 RNF10 RNF11 RNF123 RNF14 RNF170 RNF2 ROBO1 RPA1 RPA2 RPF2 RPL10A RPL11 RPL13 RPL13A RPL14 RPL15 RPL17 RPL18 RPL18A RPL19 RPL21 RPL22 RPL23 RPL24 RPL28 RPL3 RPL30 RPL31 RPL32 RPL35A RPL37A RPL38 RPL39 RPL4 RPL5 RPL6 RPL7 RPL8 RPLP0 RPLP1 RPLP2 RPN1 RPS10 RPS11 RPS13 RPS14 RPS16 RPS17 RPS18 RPS19 RPS20 RPS23 RPS24 RPS25 RPS27A RPS3 RPS4X RPS5 RPS6 RPS6KB1 RPS7 RPS8 RPS9 RPTOR RRBP1 RRM1 RRM2 RRN3 RRP12 RRP15 RRP1B RRP7A RRP8 RRP9 RRS1 RSL1D1 RSRC1 RTF1 RUVBL1 RUVBL2 RWDD1 SAE1 SAMM50 SAR1B SART1 SART3 SBDS SCAF11 SCFD1 SCYL1 SCYL2 SEC13 SEC22B SEC23A SEC24C SEC31A SEC61A1 SEH1L SET SF1 SF3A1 SF3A3 SF3B1 SF3B2 SF3B3 SF3B4 SF3B5 SGO1 SGPL1 SGTA SHMT2 SHPRH SIN3A SIN3B SIRT1 SIRT2 SKIC8 SKP1 SKP2 SLC25A3 SLC25A31 SLC25A4 SLC25A5 SLU7 SMARCA1 SMARCA2 SMARCA4 SMARCA5 SMARCB1 SMARCC1 SMARCC2 SMARCD1 SMC1A SMC1B SMC2 SMC3 SMC4 SMC5 SMC6 SNAP25 SND1 SNRNP200 SNRNP27 SNRNP40 SNRPA1 SNRPB SNRPC SNRPD1 SNRPD2 SNRPD3 SNRPE SNRPF SNRPG SNW1 SOCS5 SOD1 SOD2 SPC25 SPTLC1 SQOR SQSTM1 SRD5A3 SRP19 SRP68 SRP72 SRR SRRM1 SRRT SRSF1 SRSF10 SRSF6 SS18L1 SSB SSBP1 SSRP1 STAG1 STAG2 STAM2 STIP1 STK11 STOML2 STRN3 STUB1 STX1A STX5 STX6 STX7 STX8 STXBP1 SUB1 SUDS3 SUGT1 SUMO1 SURF4 SUZ12 SVIL SYF2 SYMPK SYVN1 TAF10 TAF13 TAF5 TAF6 TARDBP TARS1 TBC1D22B TBCD TBL3 TBP TCP1 TECR TEX10 TFDP1 TFIP11 THOC2 THRAP3 TIMELESS TIMM17B TIMM50 TIPIN TLN1 TMED10 TMEM115 TMF1 TNPO1 TOMM20 TOMM40 TOP1 TOP2A TOP2B TOP3A TOPBP1 TPI1 TPR TPT1 TRA2B TRAPPC1 TRAPPC2 TRAPPC3 TRAPPC4 TRAPPC5 TRIM25 TRIM67 TRIM71 TRIP13 TRRAP TSEN34 TSG101 TSN TSNAX TSR1 TTC1 TTC27 TTC4 TTC7B TUBG1 TUBGCP2 TUBGCP3 TUBGCP4 TUBGCP5 TUBGCP6 TUFM TXNL1 TYW1 U2AF2 U2SURP UBA1 UBA2 UBA3 UBB UBC UBE2I UBE2M UBE2N UBE2O UBE2V1 UBE3C UBQLN1 UBR5 UBTF UCHL3 UCHL5 UFD1 UGGT1 UHRF1 UMPS UPF1 UQCRB UQCRFS1 URB1 USO1 USP10 USP14 USP39 USP48 USP5 USP7 USP8 USP9X UTP14A UTP15 UTP18 UTP20 UTP3 UTP4 VAC14 VAMP7 VAMP8 VARS1 VBP1 VCP VDAC1 VDR VPS11 VPS16 VPS18 VPS25 VPS26A VPS26B VPS28 VPS29 VPS33B VPS35 VPS36 VPS39 VPS41 VPS45 VPS4B VPS53 VPS72 VTA1 WAPL WARS1 WASF1 WDR1 WDR18 WDR24 WDR26 WDR3 WDR33 WDR36 WDR43 WDR46 WDR48 WDR5 WDR82 WRAP53 WRNIP1 XAB2 XDH XPA XPC XPNPEP1 XPNPEP3 XPO1 XPO4 XPO5 XPOT XRCC5 XRCC6 XRN2 YARS1 YARS2 YBX1 YEATS4 YKT6 ZC3H15 ZC3HAV1 ZFAND2A ZFR ZNG1A ZW10

Column: pone.0130743.s008.xls-Top_25-The_true_essential_proteins_in_the_top_25_of_proteins_ranked_by_LSED-XC_methods_and_XC_methods_in_Mus_musculus
Genes (1618): ABL1 ABRAXAS2 ABT1 ABTB1 ACIN1 ACTB ACTL6A ACTL6B ACTN4 ACTR1A ACVR1 ADD1 ADNP ADRM1 AEBP1 AEBP2 AFDN AFF2 AGAP2 AGO2 AHCTF1 AHI1 AHR AICDA AIFM1 AIMP1 AIMP2 AKAP8 AKT1 AKT2 AKT3 ALDH3A2 ALOX5 ALX4 ALYREF AMFR ANAPC1 ANAPC10 ANAPC11 ANAPC13 ANAPC2 ANAPC4 ANAPC5 ANAPC7 ANKRA2 ANKRD6 ANP32B ANP32E ANXA5 AP2B1 APBB2 APC APEX1 APLP2 APPL1 APRT AQR AR ARHGAP22 ARHGAP35 ARID1A ARID1B ARID3A ARID3B ARID4B ARIH2 ARL2 ARNT ASCL1 ASCL3 ASH1L ASH2L ASXL1 ATAD5 ATF2 ATF3 ATF4 ATF5 ATF7IP ATM ATP6V0A1 ATR ATRX ATXN1 ATXN2 ATXN3 AURKA AURKB AXIN1 AXIN2 BACH1 BAG1 BAG4 BAHD1 BAP1 BARD1 BARHL1 BARX2 BAX BAZ1A BAZ1B BCAS2 BCL10 BCL11A BCL11B BCL2 BCL6 BCLAF1 BCOR BECN1 BIN1 BIRC3 BLM BMAL1 BMI1 BMPR2 BOP1 BPTF BRAF BRCA1 BRCA2 BRD7 BRD8 BRMS1 BRPF1 BSX BTBD10 BTG1 BTRC BUB1 BUB1B BUB3 C1QBP CACYBP CAD CALCOCO1 CALR CAMK1 CAMK2D CAND1 CAND2 CAPN2 CAPZA1 CARM1 CASP3 CASP6 CASP7 CASP8 CASP9 CAV3 CAVIN1 CBFA2T3 CBL CBLB CBX1 CBX2 CBX4 CBX5 CBX7 CBX8 CBY1 CCAR1 CCNA1 CCNA2 CCNB1 CCNC CCND1 CCND2 CCND3 CCNE1 CCNG1 CCNH CCNT1 CCT2 CCT4 CCT5 CD2BP2 CD40 CDC16 CDC23 CDC27 CDC34 CDC40 CDC5L CDC6 CDC7 CDCA5 CDCA8 CDH1 CDH2 CDK4 CDK5 CDK5R1 CDK6 CDK9 CDKN1A CDKN1B CDT1 CDX1 CDX2 CDX4 CEBPA CEBPB CEBPG CEBPZ CENPF CENPV CEP152 CEP170 CEP43 CEP76 CEP97 CERS2 CERS5 CETN2 CFL1 CFTR CHAF1A CHCHD3 CHD1 CHD3 CHD4 CHD5 CHD7 CHD8 CHEK1 CHEK2 CHUK CIITA CISH CITED2 CITED4 CLOCK CLP1 CLU CNBP CNOT3 CNOT7 CNOT8 CNOT9 COIL COPS2 COPS3 COPS4 COPS5 COPS6 COPS7A COPS7B COPS8 COTL1 CPNE1 CPSF1 CPSF2 CPSF6 CREB1 CREB3L1 CREB3L2 CREB3L4 CREBBP CRK CRNKL1 CRY1 CRY2 CRYAB CSDC2 CSE1L CSF1R CSNK1A1 CSNK1D CSNK1E CSNK2A1 CSNK2A2 CSNK2B CTBP1 CTBP2 CTCF CTNNB1 CTNNBIP1 CTR9 CUL3 CUL4B CUL5 CWC15 CXXC1 CXXC5 DAB2 DAP3 DAXX DAZAP2 DBP DCAF1 DCTN1 DCTN2 DDB1 DDX1 DDX17 DDX18 DDX19A DDX20 DDX21 DDX24 DDX27 DDX4 DDX41 DDX42 DDX47 DDX5 DDX51 DDX56 DFFA DFFB DGKZ DHX15 DHX36 DHX9 DIDO1 DIMT1 DKC1 DLG4 DLX1 DLX2 DLX5 DMAP1 DMD DMRT2 DMRTC2 DNAJA2 DNAJA3 DNAJB1 DNAJB11 DNAJB6 DNAJC1 DNM2 DNMT1 DNMT3A DNMT3B DNMT3L DPF2 DPY30 DSN1 DTL DUSP1 DUSP2 DUSP22 DUSP3 DUT DVL1 DYNC1H1 DYNLL1 E2F1 E2F2 E2F3 E2F4 E2F5 E2F6 E4F1 EBNA1BP2 ECSIT EDC4 EED EEF1A1 EEF1A2 EEF1D EFTUD2 EGFR EGLN3 EGR1 EGR2 EHMT1 EHMT2 EID1 EIF2S1 EIF3A EIF3E EIF3G EIF3K EIF3L EIF4EBP1 EIF4ENIF1 EIF5A EIF6 ELAVL1 ELK1 ELL ELOA ELOB ELOC EMD EME1 EMX1 EMX2 EP300 EP400 EPAS1 EPC1 EPM2A EPS15 EPS15L1 ERBB2 ERCC3 ERCC8 ERG ESPL1 ESR1 ESR2 ESRRA ESRRB ESRRG ETS1 ETS2 ETV4 ETV6 EWSR1 EYA1 EYA3 EZH1 EZH2 FABP1 FANCC FANCD2 FANCI FANCL FAS FBL FBXL3 FBXO3 FBXO32 FBXO5 FBXW11 FBXW7 FCHO2 FEM1B FEN1 FHL2 FIZ1 FLNA FLT1 FMN1 FMR1 FOS FOSB FOXA1 FOXH1 FOXN2 FOXO1 FOXO3 FOXP1 FOXP3 FOXP4 FOXQ1 FRG1 FTSJ3 FUS FXR1 FYN FZR1 G3BP1 GADD45A GADD45B GATA1 GATA2 GATA3 GATA4 GATA5 GATA6 GATAD2A GATAD2B GBP2 GFI1 GFI1B GHR GLI1 GLI2 GLI3 GLIS2 GMCL1 GMEB1 GMEB2 GMNN GNAI2 GNB1 GNL3 GNL3L GPBP1 GPS1 GPS2 GRAP2 GRHL2 GRIN1 GRIN2B GRK2 GSC GSK3B GTF2A1 GTF2A1L GTF2B GTF2E1 GTF2E2 GTF2F1 GTF2H1 GTF2H2 GTF2I GTF3C1 GTF3C2 GTF3C5 GTF3C6 GTPBP4 H1-1 H1-2 H1-4 H1-5 H2AC20 H2AC21 H2AC25 H2AX H2BC21 H3-3A HADHA HAND1 HAND2 HAUS1 HAUS4 HCFC1 HDAC1 HDAC10 HDAC2 HDAC3 HDAC5 HDAC6 HDAC7 HDAC9 HDGF HDLBP HELLS HELT HELZ HERC2 HES1 HES6 HESX1 HHEX HIC1 HIF1A HIPK1 HIPK2 HIRA HLF HLTF HMGA2 HMGB2 HNF1A HNF1B HNF4A HNF4G HNRNPA0 HNRNPA1 HNRNPA2B1 HNRNPAB HNRNPC HNRNPD HNRNPF HNRNPH1 HNRNPH2 HNRNPK HNRNPL HNRNPM HNRNPU HNRNPUL1 HNRNPUL2 HOMER2 HOPX HOXA1 HOXA10 HOXA11 HOXA13 HOXA2 HOXA6 HOXA9 HOXB1 HOXB13 HOXB8 HOXC12 HOXC4 HOXC5 HOXC8 HOXD10 HOXD12 HOXD13 HOXD3 HOXD4 HOXD9 HP1BP3 HSF1 HSPA1B HSPA2 HSPA4 HSPA5 HSPA8 HSPA9 HSPB1 HSPH1 HTT HUWE1 IARS1 ID1 ID2 ID3 ID4 IFRD1 IGF2BP1 IGHMBP2 IK IKBKB IKBKG IKZF1 IKZF2 IKZF3 ILF2 ILF3 IMP4 IMPDH2 INCENP ING2 INTS1 INTS3 INVS IPO9 IQCB1 IQGAP1 IRAK1 IRF1 IRF4 IRF5 IRF7 IRF8 IRF9 IRS1 ISG20L2 ISL1 ISL2 ITCH ITPR1 ITSN1 IVNS1ABP JADE1 JAK1 JAK2 JARID2 JDP2 JMJD1C JUN JUNB KAT2A KAT2B KAT5 KAT6A KAT8 KDM2B KDM6A KEAP1 KIF20B KIF4A KIFAP3 KIT KLF10 KLF11 KLF13 KLF4 KLF5 KLF6 KMT2A KMT2C KMT5B KMT5C KNL1 KNTC1 KPNA1 KPNA3 KPNA4 KPNA6 KPNB1 KRT8 L3MBTL2 LAS1L LBR LCK LDB1 LDB2 LEF1 LEMD3 LEO1 LGALS3 LHX1 LHX2 LHX4 LHX5 LHX9 LIG3 LIG4 LIMK1 LIN54 LIN7C LMNA LMNB1 LMO1 LMO2 LMO4 LMX1A LMX1B LPXN LRPPRC LRRC59 LUC7L LUC7L2 LUC7L3 LYAR LYN MAD1L1 MAD2L1 MAD2L2 MAEL MAF MAFB MAFG MAFK MAK16 MALT1 MAML1 MAP2K1 MAP2K4 MAP2K6 MAP2K7 MAP3K2 MAP3K7 MAPK1 MAPK10 MAPK14 MAPK3 MAPK6 MAPK8 MAPK8IP1 MAPK9 MAPKAPK2 MAPKAPK5 MAPT MARCKS MARK2 MATR3 MAX MBD2 MBD3 MBIP MBTD1 MC4R MCL1 MCM10 MCM2 MCM3 MCM4 MCM5 MCM6 MCM7 MCRS1 MDC1 MDFI MDH2 MDM2 MDM4 MECP2 MECR MED1 MED14 MED15 MED16 MED17 MED19 MED21 MED23 MED24 MED30 MED31 MED4 MED6 MED7 MEF2A MEF2C MEIS1 MEIS2 MEIS3 MEN1 MEOX1 MEOX2 MGA MGST3 MIS12 MITF MIXL1 MKI67 MKS1 MLLT1 MLLT10 MLLT3 MLXIPL MMS19 MNT MORC3 MORF4L1 MRE11 MRFAP1 MRTFA MRTO4 MSH2 MSH6 MSL1 MSX1 MSX2 MTA1 MTA2 MTDH MTF1 MTF2 MUC1 MUS81 MUTYH MXD1 MXI1 MYB MYBBP1A MYBL2 MYC MYCBP2 MYCN MYO6 MYOCD MYOD1 MYOF MYOG MYSM1 MZF1 NAB2 NACA NACC1 NANOG NAP1L1 NAP1L2 NBN NBR1 NCAPD2 NCK1 NCOA1 NCOA2 NCOA3 NCOA5 NCOA6 NCOR1 NCOR2 NDC80 NDEL1 NDN NDUFA13 NEDD4L NEDD8 NEK2 NEK9 NET1 NEUROD1 NEUROG1 NEUROG2 NF2 NFATC1 NFATC2IP NFATC3 NFATC4 NFE2 NFE2L2 NFKB1 NFKB2 NFKBIA NFKBIB NFKBIZ NFYA NGFR NGLY1 NHERF1 NHLRC1 NIFK NIPBL NKRF NKX2-1 NKX2-2 NKX2-3 NKX2-5 NKX3-1 NKX3-2 NKX6-2 NME1 NOC4L NOL10 NOL6 NONO NOP14 NOP2 NOP58 NOS2 NOTCH1 NOTCH2 NOTCH4 NPHP1 NPHP4 NPLOC4 NPM1 NPM3 NR0B1 NR0B2 NR1H3 NR1H4 NR1I2 NR1I3 NR2F6 NR3C1 NR3C2 NR4A1 NR4A3 NR5A1 NR5A2 NR6A1 NRF1 NRIP1 NRIP2 NSD1 NSD2 NSL1 NSMCE3 NSUN2 NUB1 NUCLEOLIN NUDC NUF2 NUMA1 NUP107 NUP133 NUP153 NUP155 NUP160 NUP188 NUP214 NUP37 NUP42 NUP43 NUP50 NUP62 NUP85 NUP88 NUP93 NUP98 NUPR1 NUSAP1 NVL NXF1 NXF2 NXT1 NXT2 OAS3 OASL OGT OLA1 OLIG1 OLIG2 OTX2 PABPC1 PABPC4 PAF1 PAFAH1B2 PAK2 PARD6A PARK7 PARP1 PARP2 PATJ PATZ1 PAWR PAX1 PAX3 PAX5 PAX6 PAX7 PAX8 PAX9 PBRM1 PBX1 PBX2 PBX3 PBX4 PCBD1 PCBD2 PCBP1 PCBP2 PCGF1 PCGF2 PCGF5 PCGF6 PCNA PDC PDCD6 PDGFRB PDS5A PDS5B PDX1 PELP1 PER1 PER3 PFN1 PGAM2 PGR PHB2 PHC1 PHC2 PHF10 PHF12 PHF2 PHF20 PHF5A PIAS1 PIAS2 PIAS3 PIAS4 PIK3C2A PIK3CB PIN1 PITX1 PITX2 PKM PKNOX1 PKNOX2 PLA2G4A PLAGL2 PLCB1 PLEKHO1 PLK1 PLK4 PLRG1 PML PNO1 POGZ POLD1 POLD3 POLE POLH POLI POLK POLR1A POLR1B POLR1E POLR2A POLR2B POLR2C POLR2D POLR2E POLR2G POLR2H POLR2I POLR2J POLR3E POLR3F POU1F1 POU2F1 POU3F3 POU4F1 POU4F2 POU5F1 POU6F1 PPARA PPARD PPARG PPARGC1A PPARGC1B PPIE PPIG PPIL1 PPIL2 PPP1CA PPP1CB PPP1CC PPP1R10 PPP1R7 PPP2CA PPP2CB PPP2R5A PPP3CA PPP5C PRDM16 PRDX1 PRDX5 PRKAA1 PRKACB PRKAG1 PRKCQ PRKCZ PRKDC PRMT1 PRMT5 PROP1 PROX1 PRP4K PRPF19 PRPF31 PRPF40A PRPF6 PRPF8 PRRX1 PRUNE1 PSMA1 PSMA2 PSMB4 PSMB5 PSMC1 PSMC2 PSMC3 PSMC4 PSMC5 PSMC6 PSMD10 PSME3 PSPC1 PTBP1 PTEN PTGES3 PTK2 PTPN11 PTPN6 PURA PWP1 PWP2 PYGO1 RAB3GAP1 RAC1 RAC2 RACK1 RAD18 RAD21 RAD23B RAD50 RAD51 RAD9A RAE1 RAF1 RAG1 RAI14 RAN RANBP2 RANGAP1 RARA RARB RARG RARS1 RASSF1 RAVER1 RB1 RBBP4 RBBP7 RBBP8 RBL1 RBL2 RBM14 RBM17 RBM19 RBM28 RBM39 RBM5 RBMX RCOR1 RCOR2 RCOR3 RECQL4 REL RELA RELB RERE REST REV1 RFC1 RFC4 RFC5 RFPL4A RFX4 RFXANK RGS3 RHEB RIF1 RING1 RIPK1 RMI1 RMI2 RNF10 RNF11 RNF111 RNF14 RNF2 RNF4 RNF7 RORB RORC RPA1 RPA2 RPA3 RPL10 RPL23 RPL3 RPL4 RPL5 RPL6 RPL9 RPLP0 RPN2 RPS10 RPS14 RPS24 RPS25 RPS27 RPS3 RPS3A RPS6KA3 RPS6KA5 RPS6KB1 RPS7 RPS9 RPSA RRM2 RRN3 RRP12 RRP1B RRP9 RSBN1 RSL1D1 RSRC1 RTN4 RUNX1 RUNX1T1 RUNX2 RUVBL1 RUVBL2 RXRA RXRB RXRG RYBP SAE1 SALL1 SALL3 SALL4 SAP130 SAP30 SAP30BP SART1 SATB2 SCAND1 SCMH1 SEC13 SEH1L SENP2 SENP6 SERBP1 SERTAD1 SERTAD2 SET SETDB1 SETX SF1 SF3A1 SF3A2 SF3A3 SF3B1 SF3B2 SF3B3 SF3B4 SFN SFPQ SGF29 SGK1 SGO1 SGO2 SH2B1 SH3KBP1 SHOC2 SHPRH SIAH1 SIAH2 SIN3A SIN3B SIRT1 SIX1 SIX3 SIX6 SKI SKIC8 SKIL SKP2 SLC25A22 SLC2A1 SLF1 SLTM SMAD1 SMAD2 SMAD3 SMAD4 SMAD5 SMAD6 SMAD7 SMAD9 SMARCA1 SMARCA2 SMARCA4 SMARCAD1 SMARCB1 SMARCC1 SMARCC2 SMARCD1 SMARCD3 SMARCE1 SMC1A SMC1B SMC2 SMC3 SMC4 SMC5 SMC6 SMCHD1 SMN1 SMURF1 SMYD1 SMYD2 SNAI1 SNAP29 SNAPC5 SND1 SNRNP200 SNRNP40 SNRNP70 SNRPB SNRPC SNRPD1 SNRPD2 SNRPD3 SNRPF SNRPG SNW1 SOCS1 SOCS7 SOD1 SORBS3 SOX10 SOX15 SOX2 SOX6 SOX8 SOX9 SP1 SP2 SP3 SP7 SPC24 SPC25 SPDEF SPI1 SPOP SQSTM1 SREBF1 SREBF2 SRF SRP19 SRP68 SRP72 SRRM1 SRRM2 SRY SS18L1 SSB SSBP2 SSBP3 SSRP1 STAG1 STAG2 STAM2 STAT1 STAT2 STAT3 STAT5A STAT5B STAT6 STIP1 STK38 STK4 STRAP STUB1 SUB1 SUDS3 SUFU SUGT1 SUMO1 SUMO2 SUMO3 SUPT16H SUPT5H SUPT6H SUV39H1 SUV39H2 SUZ12 SVIL SYCP1 SYCP2 SYF2 SYK SYMPK SYN1 SYNCRIP TAF1 TAF10 TAF13 TAF15 TAF1A TAF1B TAF1C TAF5 TAF6 TAF9 TAL1 TARDBP TBL1X TBL1XR1 TBL3 TBP TBPL1 TBX1 TBX21 TBX5 TBX6 TCERG1 TCF12 TCF21 TCF3 TCF4 TCF7L1 TCF7L2 TCP1 TDG TEAD1 TEAD2 TEAD3 TEF TELO2 TENT2 TERF1 TERF2 TET1 TET2 TEX10 TFAM TFDP1 TFDP2 TFIP11 TGFB1I1 TGFBR1 TGIF1 THOC5 THRA THRAP3 THRB TIAL1 TIMELESS TIMM50 TIPIN TLE1 TLE4 TLE5 TLR4 TLX1 TLX3 TMF1 TMPO TMSB4X TNFAIP3 TNFRSF1A TNK2 TNPO1 TOLLIP TOP1 TOP2A TOP2B TOP3A TOPBP1 TOX3 TOX4 TP53 TP53BP1 TPPP TPR TPT1 TPX2 TRAF2 TRAF4 TRAF6 TRIM24 TRIM25 TRIM27 TRIM28 TRIM33 TRIM35 TRIM63 TRIM69 TRIP12 TRIP13 TRIP4 TRPS1 TRRAP TSC22D3 TSEN15 TSG101 TSR1 TTF1 TUBA1A TUBA1B TUBB TUBGCP2 TUBGCP3 TWIST1 UBA2 UBC UBE2A UBE2C UBE2E1 UBE2E3 UBE2I UBE2N UBE2W UBE3A UBE4B UBP1 UBQLN1 UBR5 UBTF UCHL1 UFD1 UHMK1 UHRF1 UIMC1 UPF1 USF1 USP16 USP2 USP7 USP8 UTF1 UXT VAX2 VCP VDR VEZF1 VGLL2 VHL VRK3 VSX2 WAPL WBP4 WDR12 WDR18 WDR3 WDR33 WDR5 WDR82 WDTC1 WEE1 WIZ WT1 WWOX WWP1 WWP2 WWTR1 XAB2 XIAP XPC XPO1 XPO4 XRCC1 XRCC5 XRCC6 XRN2 YAF2 YAP1 YBX1 YBX2 YEATS4 YWHAB YY1 ZAP70 ZBTB11 ZBTB16 ZBTB17 ZBTB2 ZBTB24 ZBTB3 ZBTB33 ZBTB43 ZBTB9 ZC3HAV1 ZCCHC8 ZEB1 ZEB2 ZFAND2A ZFP42 ZFPM1 ZFR ZIC2 ZMYM2 ZNF106 ZNF219 ZNF292 ZW10 ZWINT ZZZ3
